Paper: PMC8578369
Source: Rummagene, which extracts columns of genes from supplementary tables. Genes are given as human symbols even where the study used another organism, and not in the table's order.

Column: 41419_2021_4352_MOESM12_ESM.docx-0-Supplementary_Table1_The_relative_expression_of_indicated_genes
Caption: in LoVo cells ectopic expressing shnc compared with shPRMT3 cells. In addition, analysis of GSE872**1**  supplementary table 1
Genes (18): CCND2 CXCL6 FGFR1 ITGAV JAG1 KCNJ8 LPL LRPAP1 LUM MSX1 PDGFA PGLYRP1 POSTN PTK2 STC1 TIMP1 VCAN VEGFA
